Paper: PMC6902022
Gene lists read by software from the paper's tables and supplementary files (Rummagene). Names were converted to human gene symbols, whatever the organism studied; row order is not kept.

Column: Table_1.xlsx-Table_S2-A_list_of_90_genes_related_to_25_compounds
Caption: by literatures retrieval, and the names, molecular formulas of these compounds are listed in **Supplementary Table S1**  Click here for additional data file
Genes (90): ABCC1, ADIPOQ, AHCY, AKT1, ALDH1A3, ALDH3A1, ALDH3A2, ALDH3B2, AOX1, AR, ATP5F1B, BCL2, CA2, CASP3, CASP9, CCL16, CCL2, CCN2, CCNA2, CDK1, CDK2, COMT, COQ2, COQ6, CYP1A1, CYP1A2, CYP1B1, CYP2A6, CYP2B6, CYP2C8, CYP3A4, DDC, DHFR, DUSP1, EGFR, ESR1, FGF1, FOS, G6PD, GAPDH, GSK3B, HCK, HDAC6, HIBCH, HIF1A, HMOX1, IL10, IL13, IL5, JUN, KMO, MAOA, MAPK14, MAPK3, MAPK8, MAPK9, MCL1, MMP9, MPO, NFE2L2, NOS2, NR1I2, NR1I3, NR5A1, PARP1, PDSS1, PDSS2, PIM1, PKM, PLA2G1B, PON2, PRKCD, PTGS2, SELE, SLC22A6, SLC2A2, SLC2A4, SLC6A3, SMAD2, SQLE, SRC, STAT1, STK17B, SULT1A1, TH, TP53, TPO, UGT1A1, UGT2B15, VEGFA

Column: Table_1.xlsx-Table_S3-A_list_of_1871_genes_related_to_rheumatoid_arthritis
Caption: by literatures retrieval, and the names, molecular formulas of these compounds are listed in **Supplementary Table S1**  Click here for additional data file
Genes (1719): A1CF, A2M, AAAS, ABCA1, ABCA4, ABCB1, ABCC11, ABCC2, ABCC3, ABCC4, ABCC5, ABCC6, ABCC8, ABCG2, ABO, ACAN, ACE, ACKR3, ACOXL, ACP1, ACP5, ACR, ACSBG1, ACTN1, ADA, ADA2, ADAD1, ADAM11, ADAM15, ADAM17, ADAM8, ADAMTS12, ADAMTS3, ADAMTS4, ADAMTS5, ADAMTS7, ADAMTS9, ADGRE5, ADI1, ADIPOQ, ADIPOR1, ADIPOR2, ADM, ADORA2A, ADRA1A, ADRA2B, ADRB2, ADRB3, ADRM1, AFF3, AFP, AGBL2, AGER, AGPAT1, AGXT2, AHR, AHSA1, AICDA, AIF1, AIMP1, AIMP2, AIRE, AKIRIN2, AKR1B1, AKR1B10, AKT1, ALB, ALCAM, ALDH1A1, ALDH1A2, ALDH1A3, ALOX12, ALOX15, ALOX5, AMPD1, ANG, ANGPT1, ANGPT2, ANGPTL4, ANKH, ANKRD55, ANP32B, ANPEP, ANXA1, ANXA3, ANXA5, APC, APOA1, APOA2, APOB, APOE, APOM, APP, AR, ARC, AREG, ARG2, ARHGEF2, ARHGEF7, ARID5B, ARL15, ARMH1, ARRB1, ARSD, ASB15, ASCC1, ASF1A, ASIC1, ASIC3, ASIP, ASPA, ASPM, ASPN, ASXL1, ATAT1, ATF2, ATF7IP, ATG5, ATIC, ATM, ATN1, ATP1A1, ATP6V1G2, AURKA, B3GAT1, B3GNT2, B3GNT9, B4GALT7, BACH2, BAG6, BAIAP2L1, BAK1, BANK1, BATF, BAX, BBC3, BCAR1, BCL2, BCL2A1, BCL2L1, BCL2L11, BCL3, BCL6, BCR, BDKRB1, BDKRB2, BDNF, BECN1, BGLAP, BGN, BHLHE41, BIRC5, BLK, BLNK, BLTP1, BLTP3A, BLZF1, BMAL1, BMAL2, BMP2, BMP4, BMP5, BMP6, BMX, BPI, BRAF, BRD2, BRD3, BRD4, BRS3, BSG, BST1, BTG2, BTG3, BTK, BTLA, BTNL2, C1QTNF6, C2, C3, C4A, C4B, C4B_2, C5, C5AR1, C6orf47, CA1, CA13, CA2, CA3, CABIN1, CACNA1S, CALB1, CALCRL, CALD1, CALM1, CALM2, CALM3, CALR, CARD8, CASC3, CASP1, CASP3, CASP5, CASP7, CASP8, CAST, CAT, CAV2, CBLL2, CCHCR1, CCL13, CCL17, CCL18, CCL2, CCL20, CCL21, CCL22, CCL23, CCL25, CCL26, CCL27, CCL28, CCL3, CCL3L1, CCL4, CCL4L1, CCL4L2, CCL5, CCL7, CCL8, CCN1, CCN2, CCN6, CCNA2, CCNB1, CCND1, CCND3, CCR1, CCR10, CCR2, CCR3, CCR4, CCR5, CCR6, CCR9, CCRL2, CCT3, CD14, CD160, CD163, CD19, CD1D, CD2, CD209, CD226, CD244, CD247, CD248, CD27, CD274, CD276, CD28, CD34, CD38, CD3E, CD4, CD40, CD40LG, CD44, CD47, CD5, CD55, CD58, CD59, CD6, CD63, CD68, CD69, CD70, CD79A, CD80, CD82, CD83, CD84, CD86, CD8A, CDC42, CDC42EP1, CDH11, CDK1, CDK10, CDK2, CDK4, CDK5, CDK5RAP2, CDK6, CDKN1A, CDKN1B, CDKN2A, CDKN2C, CDKN2D, CDKN3, CDSN, CEBPB, CEBPD, CEMIP, CEP89, CFB, CFDP1, CFH, CFLAR, CFTR, CHAT, CHD7, CHEK2, CHGA, CHI3L1, CHID1, CHKA, CHST3, CHUK, CIAO1, CIB1, CIC, CIITA, CILP, CISH, CIZ1, CLEC10A, CLEC12A, CLEC16A, CLEC1B, CLEC4A, CLEC5A, CLEC6A, CLEC7A, CLIC1, CLN8, CLOCK, CLSTN2, CLTA, CLU, CLYBL, CMKLR1, CNR1, CNR2, CNTFR, CNTN2, CNTRL, COG6, COL11A2, COL18A1, COL2A1, COMP, COPB2, COTL1, COX5A, COX8A, COXFA4L2, CP, CPAP, CPB1, CPOX, CPQ, CR1, CR2, CRABP1, CRABP2, CREB1, CREBRF, CRH, CRHR1, CRHR2, CRIPTO, CRIPTO3, CRISP2, CRK, CRP, CRYGD, CSE1L, CSF1, CSF1R, CSF2, CSF2RA, CSK, CSNK2B, CSRP1, CST3, CTHRC1, CTIF, CTLA4, CTRB1, CTSB, CTSD, CTSK, CTSL, CTSS, CUL1, CX3CL1, CX3CR1, CXADR, CXCL1, CXCL10, CXCL11, CXCL12, CXCL13, CXCL16, CXCL2, CXCL6, CXCL8, CXCL9, CXCR1, CXCR2, CXCR3, CXCR4, CXCR5, CXCR6, CYB5A, CYBB, CYCS, CYLD, CYP19A1, CYP1A2, CYP26A1, CYP2B6, CYP2C19, CYP2D6, CYP3A5, CYP7B1, DAXX, DCC, DCLRE1C, DCTN6, DDAH1, DDAH2, DDIT4, DDR2, DDX19A, DDX39A, DDX39B, DDX46, DDX6, DECR1, DEDD, DEFA1, DEFA3, DEK, DES, DHFR, DHODH, DHX16, DHX32, DHX40, DICER1, DKK1, DKK2, DLEU7, DLL1, DNAJA2, DNAJB4, DNAJB6, DNAJC14, DNAJC2, DNASE1L3, DNASE2, DNER, DNMT1, DPP4, DR1, DUSP1, DUSP6, E2F1, E2F2, EBAG9, EBF3, EBI3, EBNA1BP2, EBP, EDA, EDN1, EDNRA, EDNRB, EFEMP2, EFNB1, EFNB2, EGF, EGFL8, EGFR, EGLN1, EGR1, EGR2, EHMT2, EIF4EBP1, EIF4EBP2, ELANE, ELAVL1, ELF3, ELMO1, EMCN, EMD, ENG, ENGASE, ENO1, ENOX1, ENPP1, ENPP2, EPAS1, EPHA1, EPHA3, EPHB1, EPHB2, ERBB2, EREG, ERG, ERV3-1, ERVW-1, ESR1, ESR2, ESRRA, ETFA, ETS1, ETS2, EXOC4, EXT1, EZH2, F13A1, F13B, F2, F2R, F2RL1, F3, F9, FABP3, FADD, FADS2, FAM107A, FAM167A, FAS, FASLG, FAT1, FCAR, FCER2, FCGR1A, FCGR2A, FCGR2B, FCGR2C, FCGR3A, FCGR3B, FCGRT, FCN1, FCRL3, FCRL4, FCRLA, FGB, FGF1, FGF13, FGF2, FGF4, FGF7, FGFR1, FHL1, FHL2, FKBP5, FLACC1, FLG, FLNB, FLT1, FLT3LG, FLT4, FN1, FOLR2, FOS, FOSB, FOXC1, FOXJ1, FOXO1, FOXO3, FOXO4, FOXP3, FPGS, FPR2, FRZB, FSCN1, FSTL1, FTL, FUT4, G0S2, G3BP1, G6PD, GABBR1, GABPA, GADD45A, GADD45B, GAPDH, GART, GAS6, GATA3, GC, GCG, GCK, GCLC, GDE1, GDF15, GDF5, GDNF, GDPD5, GFAP, GGH, GH1, GHRL, GIN1, GLB1, GLI1, GLS, GNA12, GNE, GNL1, GORASP1, GPANK1, GPC1, GPI, GPR15, GPR42, GPRC5A, GPSM3, GPT, GPX2, GRAP2, GREM1, GRHL3, GRIK4, GRK1, GRK2, GRK5, GRK6, GRN, GRP, GSDMB, GSDME, GSN, GSTK1, GSTM1, GSTM2, GSTP1, GSTT1, GUSB, GZMA, GZMB, HAGH, HAMP, HAPLN1, HARS1, HARS2, HAS1, HAS3, HAVCR1, HAVCR2, HCLS1, HDAC1, HDAC3, HDAC5, HDAC9, HEXA, HEXB, HFE, HGF, HIF1A, HLA-A, HLA-B, HLA-C, HLA-DMA, HLA-DMB, HLA-DOA, HLA-DOB, HLA-DPA1, HLA-DPB1, HLA-DQA1, HLA-DQA2, HLA-DQB1, HLA-DQB2, HLA-DRA, HLA-DRB1, HLA-DRB3, HLA-DRB4, HLA-DRB5, HLA-E, HLA-G, HMGB1, HMGCR, HMOX1, HNRNPA2B1, HNRNPC, HNRNPDL, HOXA5, HOXB2, HOXC6, HOXD1, HOXD10, HOXD11, HOXD13, HOXD4, HOXD8, HOXD9, HP, HPGDS, HPRT1, HPSE, HRH4, HSD11B1, HSD11B2, HSD17B1, HSD17B8, HSP90B1, HSPA14, HSPA1L, HSPA4, HSPA8, HSPB3, HSPB8, HSPD1, HTD2, HTR2A, HTRA1, HYAL2, IBSP, ICA1, ICAM1, ICAM3, ICOS, ICOSLG, IDO1, IFI27, IFI35, IFI44, IFIH1, IFNA1, IFNA13, IFNB1, IFNG, IFNGR1, IFNGR2, IFNL1, IFNLR1, IGF1, IGF1R, IGF2, IGFBP3, IGFBP4, IGFBP5, IHH, IKBKB, IKBKE, IKZF3, IL10, IL10RA, IL10RB, IL11, IL12A, IL12B, IL13, IL15, IL16, IL17A, IL17B, IL17C, IL17D, IL17F, IL17RA, IL18, IL18BP, IL18R1, IL18RAP, IL19, IL1A, IL1B, IL1R1, IL1R2, IL1RN, IL2, IL20, IL21, IL21R, IL22, IL23A, IL23R, IL24, IL26, IL27, IL27RA, IL2RA, IL2RB, IL2RG, IL3, IL32, IL33, IL34, IL36B, IL37, IL4, IL4R, IL5, IL5RA, IL6, IL6R, IL6ST, IL7, IL7R, IL9, IL9R, ILF3, INHBA, INPP5D, INS, IP6K3, IRAK1, IRF1, IRF3, IRF4, IRF5, IRF8, IRX1, ISG15, ISG20, ISL1, ISYNA1, ITCH, ITGA1, ITGA2, ITGA4, ITGA6, ITGA9, ITGAL, ITGAV, ITGAX, ITGB1, ITGB2, ITGB3, ITGB7, ITPR2, ITPR3, IVNS1ABP, JAG1, JAK1, JAK3, JAM3, JAZF1, JUN, JUNB, JUND, KANK4, KAT5, KCNA3, KCNMA1, KDM1A, KDR, KIF5A, KIR2DL1, KIR2DL2, KIR2DL3, KIR2DL5A, KIR2DL5B, KIR2DS1, KIR2DS2, KIR2DS5, KIR3DL2, KITLG, KL, KLF12, KLF15, KLF2, KLK1, KLK3, KLRB1, KLRC1, KLRC2, KLRC4-KLRK1, KLRD1, KLRK1, KNG1, KPNA1, KPNA2, KRT16, KRT20, KRT7, KRTAP5-9, LAIR1, LAIR2, LAMC2, LAMP3, LANCL1, LBH, LCAT, LCE3B, LCE3C, LCN2, LCP2, LDLR, LECT2, LEP, LGALS1, LGALS2, LGALS3, LGALS3BP, LGALS8, LGALS9, LHX2, LIF, LIG4, LILRA2, LILRA3, LILRB1, LILRB2, LINC02210-CRHR1, LNPEP, LOC102723407, LOC102723996, LOC102724971, LOC105379528, LPA, LPAR1, LPAR2, LPAR3, LRAT, LRG1, LRIT1, LRP1, LRP2, LRP6, LRPAP1, LRPPRC, LRRC18, LSP1, LST1, LTA, LTB, LTB4R, LTB4R2, LTBR, LTC4S, LVRN, LY6G5C, LY6G6C, LY6G6F, LY6G6F-LY6G6D, LY96, LYZ, MAB21L2, MACIR, MAGEE1, MAGI3, MAL, MALT1, MAP2K1, MAP2K4, MAP2K7, MAP3K11, MAP3K2, MAP3K3, MAP3K5, MAP3K7, MAP4K3, MAPK1, MAPK11, MAPK12, MAPK13, MAPK14, MAPK3, MAPK8, MAPK9, MAPKAPK5, MARCKS, MARCO, MARK2, MASP2, MBD4, MBL2, MBP, MCAM, MCCD1, MCL1, MCM8, MDC1, MDGA2, MDK, MDM2, MECP2, MED27, MEFV, MET, MGARP, MGAT5, MIA, MIA3, MICA, MICB, MIF, MIP, MITF, MMEL1, MMP1, MMP10, MMP12, MMP13, MMP14, MMP15, MMP16, MMP17, MMP19, MMP2, MMP20, MMP25, MMP3, MMP8, MMP9, MMRN1, MOBP, MOG, MOK, MON2, MPG, MPO, MPP1, MRC1, MRE11, MRPL17, MS4A1, MSH2, MSH3, MSH5, MSH6, MSRA, MT-CO1, MT-CO2, MT-ND1, MTHFR, MTNR1B, MTR, MTRR, MTX1, MUC1, MUC2, MUC22, MUC4, MUC5AC, MUL1, MYC, MYCN, MYD88, MYDGF, MYO9B, N4BP1, NAA25, NAF1, NAMPT, NAT2, NCAM1, NCF1, NCF2, NCF4, NCKIPSD, NCOA5, NCOR2, NDUFS3, NEDD9, NELFCD, NELFE, NELL1, NFAT5, NFATC1, NFATC2, NFE2L2, NFKB1, NFKB2, NFKBIA, NFKBIE, NFKBIL1, NGF, NHS, NKAP, NKAPL, NLRP1, NLRP3, NLRP6, NME1, NOD1, NOD2, NOLC1, NOS1, NOS2, NOS3, NOTCH1, NOTCH3, NOTCH4, NOX4, NPAS2, NPC2, NPHS2, NPPB, NPSR1, NR1I2, NR1I3, NR1I4, NR2F1, NR3C1, NR4A1, NR4A2, NR4A3, NRIP1, NRM, NRP1, NTN1, NXF1, OAZ1, ODC1, ODF1, OLIG3, OLR1, OPRD1, OR2AG1, OR5V1, ORAI1, ORMDL3, OS9, OSCAR, OSCP1, OSM, OSMR, P2RX7, P4HB, PADI2, PADI3, PADI4, PADI6, PAEP, PAFAH1B1, PAK1, PAK3, PAM, PAPOLA, PARD6A, PARP1, PAX5, PBX2, PCNA, PCSK1, PCSK6, PCYT1A, PDC, PDCD1, PDCD1LG2, PDCD5, PDE2A, PDE3A, PDE4A, PDE4B, PDE4D, PDE7A, PDGFD, PDGFRA, PDIA3, PDLIM4, PDLIM7, PDPN, PDS5A, PEBP1, PECAM1, PER2, PERP, PF4, PFKFB3, PGAP1, PGBD1, PGF, PGR, PHACTR3, PHF19, PHRF1, PHTF1, PIGR, PIK3CA, PIK3CB, PIK3CD, PIK3CG, PIK3R2, PIK3R3, PIN1, PKD1, PKN1, PLA2G10, PLA2G1B, PLA2G2A, PLA2G4A, PLAAT4, PLAT, PLAU, PLB1, PLCL2, PLD4, PLEK, PLG, PML, PNP, PNPLA2, POLD1, POLDIP2, POLG2, POMC, PON1, POU2F1, POU3F1, PPARA, PPARD, PPARG, PPARGC1B, PPBP, PPIA, PPIL4, PPP1R10, PPP1R12C, PPP1R15A, PPP1R1A, PPP3CA, PPT2, PRAM1, PRAP1, PRCP, PRDM1, PRDX2, PRDX3, PRDX5, PRDX6, PRELP, PRF1, PRG4, PRKCH, PRKCQ, PRKCZ, PRKN, PRL, PRMT5, PROC, PRRC2A, PRRT1, PRRT2, PRSS2, PRSS55, PRTN3, PSG5, PSMA4, PSMB5, PSMB8, PSMB9, PSMD12, PSMD7, PSMD9, PSORS1C1, PSTPIP1, PTBP1, PTEN, PTGER2, PTGER4, PTGES, PTGS1, PTGS2, PTH, PTHLH, PTK2, PTK2B, PTMA, PTN, PTPN11, PTPN2, PTPN22, PTPN6, PTPRC, PTPRJ, PTPRK, PTPRT, PTX3, PXK, PYCARD, QPCT, QTGAL, RAB14, RAB27A, RAB3GAP1, RAB8A, RABEP1, RABEPK, RABGEF1, RAC1, RAC2, RAD51B, RAF1, RAG1, RAG2, RAMAC, RAMP2, RAP1A, RAP2A, RAPH1, RARA, RARB, RARG, RARRES2, RASGRF1, RASGRP1, RB1, RBL2, RBM45, RBP2, RBPJ, RCAN1, RCHY1, RECK, REG1A, REL, RELA, RET, RETN, REV3L, REXO1, RFC1, RGMB, RGS12, RHO, RIGI, RIMS2, RIPOR2, RMC1, RNASE3, RNF19A, RNF2, RNF5, ROBO3, ROCK2, ROPN1L, RORC, RPL17, RPP14, RPS18, RPS19, RPS4X, RPS6KA3, RPS6KA4, RPSA, RSBN1, RSPO2, RTKN2, RUNX1, RUNX1T1, RUNX2, S100A1, S100A4, S100A6, S100A8, S100A9, S100B, S1PR1, S1PR2, S1PR3, SAA1, SAA2, SAAL1, SACM1L, SAR1A, SARDH, SAT1, SCD5, SCG2, SCLY, SDC1, SDC2, SDC3, SDS, SEC14L2, SELE, SELENOS, SELL, SELP, SEMA3C, SEMA4A, SEMA4D, SEMA6A, SENP1, SERPINA1, SERPINC1, SERPINE1, SERPINF1, SERPINF2, SERPINH1, SESN2, SETD2, SF3B1, SFRP1, SFRP5, SFTPD, SGPL1, SGSM3, SH2B3, SH2D1A, SH3BP2, SHBG, SHCBP1, SHH, SIGIRR, SIGLEC1, SIGLEC9, SIRT1, SIRT6, SKIC2, SLAMF1, SLC11A1, SLC12A9, SLC16A3, SLC16A4, SLC19A1, SLC22A1, SLC22A4, SLC22A5, SLC25A12, SLC2A3, SLC3A2, SLC44A4, SLC51A, SLC51B, SLC52A1, SLC52A2, SLC5A5, SLC5A7, SLC60A2, SLC6A11, SLC7A4, SLC7A9, SLCO1C1, SLCO6A1, SLIT3, SLURP1, SMAD3, SMG1, SMS, SMTNL2, SNAI2, SNAPIN, SNCA, SOAT1, SOCS1, SOCS2, SOCS3, SOD1, SOD2, SOD3, SOS1, SP1, SPA17, SPAG11A, SPAG11B, SPAG16, SPATA2, SPESP1, SPP1, SPRED2, SPRY2, SPSB1, SPZ1, SRC, SRF, SRY, SSB, SSRP1, SST, SSTR4, ST3GAL5, ST6GALNAC5, STAG1, STAT1, STAT3, STAT4, STAT5A, STAT5B, STAT6, STC2, STEAP4, STRA6, STS, STXBP6, SULT2A1, SUMO1, SUMO2, SUMO3, SUMO4, SUOX, SYK, SYNGAP1, SYNGR1, SYT1, SYVN1, TAB2, TAC1, TACR1, TACR2, TACR3, TADA1, TAGAP, TAL1, TANK, TAP1, TAP2, TAPBP, TARP, TAT, TBC1D9, TBX1, TBX21, TBX3, TBX5, TCF19, TEC, TEK, TELO2, TERF2IP, TERT, TET2, TF, TFPI2, TGFA, TGFB1, TGFB2, TGFB3, TGFBI, TGFBR1, TGIF1, TGM1, TGM2, TH, THBD, THBS1, THNSL2, TIA1, TICAM2, TIE1, TIMD4, TIMP1, TIMP2, TIMP3, TINAGL1, TIPARP, TIRAP, TLE3, TLR1, TLR2, TLR3, TLR4, TLR5, TLR7, TLR8, TLR9, TM7SF2, TMED7, TMED7-TICAM2, TMEM187, TMPO, TMPRSS11D, TNC, TNF, TNFAIP2, TNFAIP3, TNFRSF10A, TNFRSF10B, TNFRSF11A, TNFRSF11B, TNFRSF13C, TNFRSF14, TNFRSF17, TNFRSF18, TNFRSF1A, TNFRSF1B, TNFRSF25, TNFRSF6B, TNFRSF8, TNFRSF9, TNFSF10, TNFSF11, TNFSF12, TNFSF12-TNFSF13, TNFSF13, TNFSF13B, TNFSF14, TNFSF15, TNFSF4, TNFSF9, TNIP1, TNP1, TNPO3, TNXB, TOP2B, TP53, TP63, TPD52, TPI1, TPMT, TPSAB1, TPT1, TRA, TRAF1, TRAF3IP2, TRAF5, TRAF6, TRAP, TRB, TREM1, TREM2, TREX1, TRG, TRIM10, TRIM15, TRIM16, TRIM21, TRIM26, TRIM31, TRIM38, TRIM39, TRIM39-RPP21, TRIM40, TRPC1, TRPC5, TRPV1, TRPV2, TSBP1, TSC22D3, TSLP, TSPAN33, TSPO, TTN, TXN, TXNDC5, TXNIP, TXNRD1, TYK2, TYMP, TYMS, TYR, TYROBP, UBA7, UBASH3A, UBE2L3, UBTF, UCN, UCN2, UCN3, UGCG, UHRF1, UNC5B, UNC5C, UQCC2, URGCP, URI1, USO1, USP14, VARS1, VARS2, VCAM1, VDR, VEGFA, VEGFC, VEGFD, VIL1, VIM, VIP, VIPR1, VPREB1, VPS37C, VPS51, VPS52, VSIG4, VSTM1, VTCN1, VTN, VWA7, VWF, WARS1, WARS2, WDFY4, WDR11, WDR27, WHR1, WIF1, WNK1, WNT1, WNT10B, WNT2, WNT5A, XBP1, XCL1, XIAP, XPR1, XRCC1, YME1L1, YWHAE, YWHAZ, ZAP70, ZBTB16, ZBTB22, ZBTB7A, ZC3HC1, ZCCHC2, ZDHHC2, ZFP36, ZFP42, ZFYVE9, ZKSCAN4, ZNF292, ZNF302, ZNF334, ZNF423, ZNF644, ZNRD2, ZSCAN26

Column: fphar-10-01435.nxml--Gene
Caption: and one polyphenol (hydroxytyrosol). Based on the degree value of each compound or gene (**Table 3**)  Degree value of 23 compounds and 48 target genes in networkTHPTGS2DUSP1CCNA2IL13MCL1CCL2STAT1PARP1HMOX1IL10PLA2G1BEGFRFOSG6PDMAPK3HIF1ASRCCDK2ALDH1A3CYP2B6NR1I2MMP9ADIPOQ
Genes (24): AKT1, AR, BCL2, CA2, CASP3, CCN2, CDK1, CYP1A2, DHFR, ESR1, FGF1, GAPDH, IL5, JUN, MAPK14, MAPK8, MAPK9, MPO, NFE2L2, NOS2, NR1I3, SELE, TP53, VEGFA

Column: fphar-10-01435.nxml--Gene_1
Genes (24): ADIPOQ, ALDH1A3, CCL2, CCNA2, CDK2, CYP2B6, DUSP1, EGFR, FOS, G6PD, HIF1A, HMOX1, IL10, IL13, MAPK3, MCL1, MMP9, NR1I2, PARP1, PLA2G1B, PTGS2, SRC, STAT1, TH
